Paper: PMC13674669
Source: Rummagene, which extracts columns of genes from supplementary tables. Genes are given as human symbols even where the study used another organism, and not in the table's order.

Column: TEMI_A_2744492_SM7285.docx-8-Locus
Genes (5): HLA-A, HLA-B, HLA-C, HLA-DQB1, HLA-DRB1
